Paper: PMC12236031 (part 1 of 2)
Source: Rummagene, which extracts columns of genes from supplementary tables. Genes are given as human symbols even where the study used another organism, and not in the table's order.

Column: 13041_2025_1228_MOESM1_ESM.xlsx-Sheet1-Unnamed_3
Genes (192): ABCC8, ABLIM2, ABRAXAS2, ADAMTSL4, AGAP3, AKAP8L, ALMS1, ANKHD1, ANKRD26, ANKS1B, ANXA2, APOLD1, ARID1A, ARL16, ASCL1, ASPH, ASTN1, ASXL2, AVL9, BASP1, BCL11A, BLTP1, BOD1L1, BSN, C16orf46, C1orf115, CACNA1B, CACNA1C, CADM1, CAMKK1, CAPZA2, CBLB, CCDC25, CCDC6, CDC40, CDC42BPA, CDH18, CEP250, CERKL, CHAF1A, CHMP2A, CIAO3, CITED2, CLASP2, CLK4, CLUH, CNGA4, CNTNAP2, COL6A1, CRACDL, CSPP1, CTDSPL2, CTNNB1, DEK, DGKG, DLG2, DMXL1, DNAJB5, DNAJC17, DNLZ, DOCK3, DTNB, ECHDC1, EFCAB13, EPB41L2, FAIM, FAM124A, FAM171B, FBRSL1, FHOD3, FICD, FYCO1, GAB2, GCDH, GDF11, GPR155, GPS2, GPX3, GSK3B, HADHA, HBEGF, HDAC9, HIVEP3, HTR2A, IL36R, ITSN2, KCNIP4, KCNQ5, KTN1, LARP1, LGR4, LIG3, LIG4, LSM14A, MAP2, MAPK8IP1, MCM3, MCM8, MGST2, MITF, MN1, MOBP, MTCL3, MTF2, N4BP2L2, NBPF12, NCOA7, NDUFB10, NEXN, NHSL3, NKAPD1, NKTR, NOVA2, NPIPB5, NPTX2, OSBPL1A, OSBPL2, P2RX7, PCNT, PDZRN3, PEG10, PHC1, PLCB3, PPM1F, PPP1R14B, PPP1R1A, PPP1R9A, PREPL, PROS1, PSMD1, PWWP2B, RABEP1, RARA, RBM28, RECQL5, RNF157, RO60, RSBN1L, SCAF11, SCAPER, SETD2, SF1, SLC25A4, SLC25A46, SLC44A1, SLC4A8, SLC7A8, SNTG1, SNX24, SOD2, SPAG7, SPARCL1, SPNS2, SPOP, SPRN, SPTB, SSB, SYNCRIP, TANC2, TCERG1, TDRD3, TEFM, THRB, TIMM29, TMED5, TNIP2, TRA2A, TRAPPC12, TRIM37, TSGA10, TSNARE1, TSPAN5, TSTD2, TUT4, UBAC1, USF2, USP25, VIRMA, VPS16, VPS41, ZC3H13, ZC3H15, ZHX3, ZNF121, ZNF224, ZNF404, ZNF493, ZNF496, ZNF638, ZNF775, ZNF84, ZSWIM3

Column: 13041_2025_1228_MOESM2_ESM.xlsx-Sheet1-Unnamed_2
Genes (622): ABCC8, ABCF2, ABL2, ABLIM2, ABRAXAS2, ACIN1, ACOX1, ACSM3, ADAMTSL4, ADAR, ADCY9, ADSL, AGAP3, AGAP4, AGAP6, AGGF1, AGO4, AGPAT5, AHCYL2, AHI1, AHNAK, AK9, AKAP19, AKAP9, AKNAD1, ALMS1, AMACR, AMD1, ANAPC7, ANK3, ANKHD1, ANKRD17, ANKRD23, ANKRD26, ANKRD36, ANKRD36B, ANKS1B, ANTXR1, AP3B2, APPL2, ARHGAP17, ARHGEF40, ARID1A, ARID2, ARIH2, ARL10, ARL16, ARRB1, ASCC2, ASXL2, ATAD5, ATCAY, ATF7IP, ATP2A2, ATP2B1, ATXN1, ATXN3, B4GALT6, BAALC, BARD1, BASP1, BBX, BCL11A, BCL7B, BLTP1, BRAP, BSN, BTBD8, BTN2A2, C14orf132, C16orf46, C1orf115, C8orf33, CABIN1, CACNA1A, CACNA1B, CACYBP, CADPS, CALCOCO2, CAMKK1, CAMSAP1, CARD11, CARMIL1, CARS1, CBLB, CBY1, CCDC144A, CCDC159, CCDC18, CCDC186, CCDC25, CCDC47, CCDC51, CCDC6, CCDC88A, CCNC, CCT6B, CD55, CDC40, CDC42BPA, CDC42BPB, CDC5L, CDK19, CDK5R1, CDK5RAP2, CEP250, CEP350, CEP70, CEP85L, CERKL, CFAP44, CHAF1A, CHD7, CHMP2A, CIAO3, CISH, CITED2, CKAP2, CLEC16A, CLK4, CLTA, CMTR1, CNGA4, CNOT4, CNPY3, COL4A1, COLEC12, COPS7B, COQ9, CPEB3, CPLANE1, CRACDL, CREB1, CREB5, CRYL1, CSK, CTDSPL2, CTNNB1, CTSB, CUEDC2, CUL1, CWC27, CYB5R3, CZIB, DAAM1, DAG1, DAGLA, DBI, DBN1, DCAKD, DCLRE1B, DDX17, DDX20, DDX46, DEK, DENND5A, DENND5B, DGCR8, DGKG, DIXDC1, DNAJB5, DNAJC17, DNAJC7, DNLZ, DOCK3, DOCK6, DRC4, DST, DSTYK, DTNB, DUSP3, DYNC1H1, ECSCR, EFCAB13, EIF1B, EIF3D, ENO4, EP300, EPHB4, EPRS1, ERC1, ERCC3, ERP29, ETF1, ETFBKMT, EZR, FAM124A, FAM171B, FAM81A, FAN1, FAT1, FBXO34, FBXO41, FEN1, FEZ2, FHOD3, FICD, FILIP1, FKBP15, FKBP8, FMNL2, FN3K, FSD1L, FYCO1, GAB2, GABPB2, GCC2, GDF10, GDF11, GIGYF2, GLCE, GNB5, GNL2, GOLGA8A, GOLGB1, GOLM1, GON4L, GPI, GPN2, GPR137C, GPR155, GPS2, GPX3, GRHL3, GRIA1, GSK3B, GTF2H1, H2AZ2, HADHA, HBEGF, HCLS1, HECTD1, HERC1, HINT1, HIP1, HIVEP3, HLA-B, HLA-C, HLA-DQB1, HMGB1, HOOK1, HRAS, HSF1, HSP90AA1, HTT, IFT43, IL32, IL36R, ILRUN, INKA2, INPP4A, IP6K2, ITPRIPL2, ITSN2, JMY, KAT6A, KCNB1, KCNIP3, KCTD7, KDM2A, KDM2B, KDM4C, KDM5A, KIF13A, KIF1C, KIF20B, KIF21A, KIF5B, KLHL18, KMT2D, KTN1, LAMB2, LAMC1, LANCL2, LDLRAD4, LEPROTL1, LINGO1, LIPA, LMAN2, LMBRD2, LMF1, LRRC7, LRRFIP2, LRRN2, MACF1, MACROD1, MAD1L1, MAP1B, MAP2, MAP4, MAP4K4, MAPK6, MAPRE2, MATR3, MAZ, MBD2, MCM8, MED19, MED27, MED6, MEGF9, MFN2, MGRN1, MGST2, MICAL3, MIDEAS, MIER1, MIGA1, MLH1, MMAB, MN1, MOBP, MOCS2, MRPL24, MRPS9, MSANTD3-TMEFF1, MSTO1, MTF2, MTFR1, MTHFD1, MTIF2, MTOR, MYH9, MYO6, MYSM1, NACA, NACAD, NACC1, NAP1L1, NBPF12, NCAM1, NCOA1, NCOA7, NCOR1, NCOR2, NDUFB10, NEK5, NEK9, NELFA, NF2, NHERF2, NHSL3, NIN, NIPBL, NKAPD1, NMD3, NME1-NME2, NOSTRIN, NOVA2, NPIPB5, NPTX2, NSD2, NUDT3, OBSCN, ODAD4, ODF2, OGDH, OLR1, OPA1, ORMDL3, OSBPL2, P2RX7, PAK5, PARP1, PARP9, PCF11, PCNT, PDE4DIP, PDGFRB, PDP2, PDXDC1, PEAK1, PEG10, PER1, PHACTR1, PHC1, PHF20L1, PI4KA, PIEZO1, PITPNB, PLCB3, PLCL2, PLIN3, PLXNA2, POLDIP2, POU2F1, PPFIA3, PPIB, PPM1B, PPM1F, PPM1L, PPP1R13B, PPP1R14B, PPP1R1A, PPP1R26, PPP1R9A, PPP2R2B, PPP3CA, PREPL, PRKACB, PROS1, PRPF40B, PRR12, PRXL2A, PSEN1, PSMD1, PSMD14, PSMD4, PSMD9, PTCD3, PTK2, PTPN12, PWWP2B, RAB40B, RABEP1, RAD50, RAI1, RANBP2, RAPGEF1, RARA, RASA2, RBM28, RBM39, RBSN, RCAN1, RDH14, RECQL5, REEP5, RELL1, RERG, RGMB, RNF111, RNF139, RNF157, RNF40, RNF8, RO60, RPL31, RPN2, RPS11, RRAD, RRP12, RSBN1L, RSPH3, RUBCN, RUFY2, RWDD2B, RYR1, SCAF1, SCAF11, SCAPER, SCN3B, SEC22A, SEC31A, SEC63, SERF2, SETD1B, SETD2, SF1, SF3B2, SF3B6, SGIP1, SH3BP5, SHE, SHTN1, SIAE, SKA2, SLC25A32, SLC25A4, SLC44A1, SLC48A1, SLC4A8, SLC7A8, SLC9A1, SLF1, SLFN12, SLK, SMARCC1, SMARCE1, SMC2, SMC6, SNED1, SNRK, SNTB1, SOD2, SPAG7, SPAG9, SPARCL1, SPECC1, SPNS2, SPOUT1, SPRN, SPTB, SPTBN2, SRP14, SRPK2, SRRM2, SSB, SSBP1, SSRP1, ST3GAL2, ST3GAL5, ST6GAL1, STAMBP, STRADA, STXBP1, SUPT16H, SUPT6H, SUPT7L, SURF2, SYNCRIP, SYNE1, SYNJ2BP-COX16, SYT1, SZRD1, TAF1D, TANC2, TARBP2, TBX15, TCERG1, TCFL5, TEFM, TENM2, TEX22, TGOLN2, THOC5, TIMM29, TMCC3, TMED5, TMOD3, TNIP2, TNPO2, TNRC18, TOP1MT, TOR1AIP2, TP53BP2, TP53I11, TPM4, TPR, TPST1, TRAF1, TRAF3, TRAK1, TRAK2, TRANK1, TRAP1, TRAPPC12, TRIB1, TRIM37, TSGA10, TSNARE1, TSPAN5, TSPOAP1, TTL, TTLL5, TTYH3, TUBG2, TYW3, UBAC1, UBAP2L, UBN1, ULK4, UNC79, USF2, USO1, USP13, VCPIP1, VIRMA, VPS13B, VPS16, VPS39, VPS41, VSTM2A, WASF2, WHAMM, WNK1, WNK2, XPO1, YWHAZ, ZBTB10, ZBTB20, ZBTB35, ZBTB38, ZC3H13, ZC3H15, ZC3H7B, ZCCHC7, ZFP91, ZFTA, ZFYVE28, ZIC2, ZNF121, ZNF14, ZNF142, ZNF160, ZNF223, ZNF224, ZNF235, ZNF268, ZNF277, ZNF316, ZNF324, ZNF334, ZNF345, ZNF397, ZNF404, ZNF420, ZNF490, ZNF493, ZNF496, ZNF609, ZNF638, ZNF709, ZNF775, ZNF789, ZNF8, ZNF827, ZNF84, ZNG1A, ZPR1, ZSWIM3, ZSWIM6

Column: 13041_2025_1228_MOESM2_ESM.xlsx-Sheet1-Unnamed_3
Genes (2021): A3GALT2, AAR2, AARS1, ABCA2, ABCA3, ABCB1, ABCC2, ABCF1, ABCF2, ABHD11, ABHD15, ABO, ACACB, ACADVL, ACAP1, ACAT2, ACBD4, ACLY, ACOT2, ACOT4, ACOX1, ACP5, ACP6, ACSL6, ACSM1, ACSM3, ACTA2, ACTN3, ACTR1A, ACTR1B, ACYP1, ADAM15, ADAMTS13, ADAMTSL4, ADCY3, ADD1, ADH5, ADHFE1, ADIPOR2, ADSL, AFG2B, AGAP6, AGAP9, AGER, AGFG1, AHCTF1, AHNAK, AIMP2, AIRIM, AK5, AK9, AKAP10, AKAP9, AKIP1, AKR7A2, ALCAM, ALDH2, ALDH3B1, ALDH5A1, ALDH8A1, ALG11, ALMS1, ALOX12, ALOX15, ALS2CL, AMACR, AMT, ANAPC5, ANAPC7, ANGEL1, ANK3, ANKDD1A, ANKFY1, ANKK1, ANKLE2, ANKMY1, ANKRD13D, ANKRD22, ANKRD24, ANKRD28, ANKRD35, ANKRD36, ANKRD36B, ANKRD36C, ANKRD42, ANKRD9, ANKS1A, ANTKMT, ANXA11, ANXA2R, ANXA4, ANXA9, AP1B1, AP1M1, AP1M2, AP2B1, AP3B2, AP4B1, AP4M1, APAF1, APBB1IP, APBB3, APEH, APH1B, APOBEC3C, APPL2, ARF3, ARHGAP19, ARHGAP27, ARHGAP33, ARHGAP9, ARHGEF19, ARID1A, ARID5A, ARIH2, ARL13B, ARL16, ARL2, ARL3, ARNT, ARPC3, ARPC5, ARPP19, ARRB2, ARRDC1, ARRDC5, ARSG, AS3MT, ASB8, ASCC2, ASF1A, ASGR2, ASIC1, ASL, ASNS, ASNSD1, ASPDH, ASPSCR1, ATF7IP, ATG16L1, ATIC, ATOH8, ATP10A, ATP13A1, ATP13A4, ATP1B2, ATP5MK, ATP6V0D1, ATP6V1C1, ATP6V1G2, ATPAF2, ATRAID, ATRIP, AXIN1, AZIN1, B3GALNT1, B3GALT2, B3GLCT, B4GALT6, B4GALT7, BACE1, BAHD1, BAK1, BANF1, BARD1, BATF, BAX, BBX, BCAR3, BCL2L13, BCL7A, BCL9, BCR, BECN1, BEST1, BET1, BICD1, BICDL2, BLK, BLMH, BLTP3A, BNIPL, BORCS7, BRD3, BRI3, BSCL2, BSN, BTAF1, BTBD6, BTN2A1, BTN2A2, BTN3A1, BTN3A2, BUD13, C12orf75, C14orf132, C15orf40, C17orf75, C19orf53, C1GALT1, C1QTNF6, C1orf115, C1orf162, C1orf87, C2orf15, C3orf62, C4A, C4B, C5, C6orf89, C8G, CACFD1, CACNB3, CAD, CALCOCO2, CALCRL, CAMKK2, CAMKMT, CAMLG, CAMSAP1, CAMTA2, CAPG, CAPN1, CAPNS1, CARD11, CARD19, CARD8, CARD9, CARMIL1, CARNS1, CARS1, CARS2, CASP10, CASP3, CASP7, CASP8, CAST, CASTOR1, CATSPER1, CATSPER2, CBX1, CBX6, CCDC12, CCDC13, CCDC134, CCDC146, CCDC15, CCDC159, CCDC167, CCDC25, CCDC28A, CCDC32, CCDC57, CCDC7, CCDC71, CCDC77, CCDC88B, CCHCR1, CCL5, CCM2, CCR1, CCR2, CCR3, CCR5, CCR9, CCRL2, CCS, CCT3, CCT4, CCT6A, CCT8, CCZ1, CD14, CD151, CD160, CD164, CD164L2, CD200R1, CD247, CD2BP2, CD37, CD40, CD5, CD52, CD53, CD55, CD6, CD8A, CDAN1, CDC25A, CDC26, CDC42BPA, CDC42EP1, CDC42EP2, CDC42SE1, CDC42SE2, CDC50A, CDCA4, CDK10, CDK19, CDK5R1, CDK5RAP2, CDK5RAP3, CDK9, CDKL1, CDR2, CDS2, CEBPZ, CELSR3, CENPN, CENPU, CENPV, CEP15, CEP164, CEP192, CEP250, CEP350, CEP85, CEP85L, CERKL, CERS2, CERS5, CFAP119, CFAP251, CFAP36, CFL1, CFLAR, CHAF1A, CHD1L, CHD7, CHMP3, CHN1, CHP1, CHPF2, CHRAC1, CHRNB1, CHST14, CHURC1, CIAO3, CITED4, CKAP2, CKLF, CLCN6, CLCN7, CLEC10A, CLEC12A, CLEC12B, CLEC18A, CLEC18C, CLEC1B, CLEC5A, CLHC1, CLIC3, CLK4, CLNS1A, CLP1, CLTB, CMC2, CMTM2, CMTM3, CMTR2, CNIH4, CNKSR1, CNNM4, CNOT11, CNP, CNPY2, CNPY4, COA5, COASY, COG4, COL17A1, COL18A1, COL23A1, COL26A1, COL9A3, COLEC12, COPS3, COPS6, COPZ2, COQ10A, COQ6, COQ7, COQ8A, CORO1A, CORO1B, CORO1C, CORO6, CORO7, COX14, COX6B1, COX8A, CPAMD8, CPD, CPNE1, CPNE8, CPSF1, CPVL, CR1, CR2, CRACR2B, CRAMP1, CRCP, CREB1, CRELD1, CRLF3, CRYBG2, CRYL1, CRYZ, CSE1L, CSK, CSNK1D, CSRNP1, CSRP1, CSTA, CTBP1, CTBS, CTC1, CTNNA1, CTNND1, CTSB, CTSF, CTSK, CTSS, CTSW, CX3CR1, CXCL1, CXCL10, CXCL16, CXCL5, CXCL6, CXCL8, CXCL9, CXCR6, CYB561, CYB5D2, CYBC1, CYP21A2, CYP2D6, CYP2D7, CYP2J2, CYP4F12, CYP4F3, CYP51A1, CYTH4, DAAM1, DAB1, DAD1, DAG1, DAGLB, DALRD3, DAP3, DAPK2, DAXX, DBN1, DBNDD1, DBNL, DCAF4, DCAKD, DCLRE1B, DCTN3, DCXR, DDAH2, DDO, DDR1, DDX11, DDX17, DDX31, DEAF1, DECR2, DEGS1, DEPTOR, DEXI, DFFA, DGCR8, DHCR24, DHRS12, DHRS9, DHX58, DIABLO, DIP2A, DIPK1A, DIXDC1, DMAC2L, DMPK, DMWD, DNAAF11, DNAJA3, DNAJB4, DNAJC18, DNAJC27, DNASE2, DNM2, DNMT3A, DNTTIP1, DNTTIP2, DOCK3, DOK4, DPH3, DPP3, DPYSL4, DR1, DRAM2, DRC9, DSTYK, DTD1, DTNBP1, DTX2, DUSP23, DUSP28, DUSP3, DVL2, DYNC1LI2, DYNLT5, DYSF, DZIP3, EAF2, EDEM2, EEF1AKMT2, EEF1D, EFCAB13, EFCAB5, EFEMP2, EFTUD2, EGLN2, EHD1, EHD4, EHMT1, EIF2AK2, EIF2B2, EIF2B4, EIF4E, EIF5, EIF6, EIPR1, ELAPOR1, ELF2, ELOA, ELP2, ELP3, ELP5, ELP6, EME2, EML3, ENDOG, ENG, ENO3, ENO4, ENTPD2, ENTR1, EOGT, EPHB4, EPRS1, EPS8L2, ERAP2, ERBB3, ERC1, ERCC1, ERCC3, ERCC8, ERGIC3, ERN1, ERO1A, ERP27, ERP44, ERV3-1, ERVK3-1, ESR2, ETFA, ETHE1, EVI2A, EVI2B, EVI5, EXOSC1, EXOSC3, EXOSC6, EXOSC7, EXT2, EZH2, FADS1, FADS2, FAHD1, FAHD2B, FAM110A, FAM120AOS, FAM13A, FAM149A, FAM153A, FAM167A, FAM193B, FAM20B, FAM216A, FAM221B, FAM228B, FAM43A, FAM53A, FAM89B, FAN1, FANCD2, FASN, FASTKD4, FBRSL1, FBXL12, FBXL22, FBXL4, FBXO22, FBXO28, FBXO34, FBXW2, FCGRT, FCN1, FCRL3, FCRL6, FDFT1, FDPS, FGD6, FHL3, FIBP, FIG4, FKBP11, FKRP, FLACC1, FLVCR2, FLYWCH1, FMNL2, FMNL3, FN1, FN3K, FN3KRP, FNBP1L, FNTB, FOXRED2, FPGS, FPGT, FPR2, FRAT1, FRAT2, FRMD4B, FRMD6, FSIP1, FSTL1, FTSJ3, FUCA1, FUT7, FUT8, FXYD5, FXYD7, FYCO1, FZD2, FZD6, GAL3ST4, GALK1, GALNT1, GALNT6, GAS2L1, GATAD2A, GATM, GBA1, GBA2, GCAT, GCC2, GCDH, GCHFR, GDPD3, GDPD5, GEN1, GGT7, GGTA1, GIMAP1, GIMAP2, GIMAP4, GIMAP5, GIMAP6, GIT1, GLCE, GLIPR2, GLMP, GLS, GLYATL2, GM2A, GNLY, GOLGA4, GOLGB1, GOLM1, GOLPH3L, GORASP1, GPN1, GPN3, GPR55, GPR84, GPX1, GPX2, GPX3, GRAMD1C, GRHPR, GRIK1, GRK4, GRK6, GRPEL2, GSAP, GSDMA, GSDMB, GSDMD, GSK3B, GSN, GSR, GSTM2, GSTM4, GSTO1, GSTO2, GTF2A2, GUSB, H1-0, H1-7, H2AC25, H2AC6, H2BC12, H3-3A, H3C2, H4C8, HAGH, HAGHL, HARS2, HAUS4, HAX1, HBEGF, HBS1L, HBZ, HCN3, HDDC2, HDGFL3, HEATR5B, HEATR6, HEMK1, HEMK2, HERC1, HEXD, HEXIM2, HHEX, HIBCH, HIVEP3, HK2, HKDC1, HLA-B, HLA-C, HLA-DOA, HLA-DRB5, HMG20A, HMGN4, HNRNPA0, HNRNPA1L2, HNRNPH1, HOMER2, HOOK1, HORMAD1, HOXB2, HOXB3, HOXB4, HOXB7, HPD, HPS5, HPSE, HSBP1L1, HSD17B1, HSD17B11, HSD17B13, HSD17B14, HSDL2, HSP90AA1, HSPA1B, HSPBAP1, HVCN1, HYAL3, IER3, IFIT1, IFIT5, IFNAR1, IFNGR2, IFRD1, IFT38, IFT88, IGFLR1, IK, IKBIP, IL10RB, IL12RB1, IL12RB2, IL17D, IL18R1, IL18RAP, IL1R1, IL1R2, IL33R, ILRUN, IMMT, INCENP, ING1, INKA1, INO80C, INO80E, INPP1, INPP5B, INPP5E, INTS4, INTS5, INTS6, INTS8, INVS, IP6K2, IPO8, IQCB1, IQCN, IREB2, IRF1, IRF3, IRS1, ISL2, ITGA1, ITGA2, ITGA4, ITGA9, ITGAL, ITGAV, ITGAX, ITPA, ITPR3, ITPRIPL1, ITSN1, IVD, JMJD6, JOSD1, JUP, KANK1, KANSL2, KANSL3, KAT6A, KCNE1, KCNE3, KCNN4, KCTD10, KCTD11, KCTD2, KCTD7, KDELR2, KDM3A, KDM4B, KDM5A, KIAA0040, KIAA0586, KIAA0825, KIAA1143, KIAA1191, KIAA2013, KIF1C, KIFBP, KIFC2, KLHDC8B, KLHL11, KLHL18, KLHL35, KLK1, KLKB1, KLRC1, KLRC2, KLRD1, KNOP1, KRIT1, KRT1, KRT23, KRT72, KRT73, KRT77, KRTCAP3, KSR1, KTN1, KYAT1, L3MBTL2, LAMB2, LAMTOR4, LANCL1, LARP1, LARS2, LAX1, LCMT2, LCN2, LCN8, LCNL1, LCP1, LDHC, LEMD2, LGALS2, LGALS3, LGALS9, LGALS9B, LGMN, LHFPL2, LIG3, LIMA1, LIMD2, LIMK1, LIMS2, LIN52, LIPN, LIPT1, LMAN2, LMAN2L, LMCD1, LMF1, LMTK2, LPAR2, LPAR3, LRCH4, LRCOL1, LRFN4, LRIF1, LRP8, LRPPRC, LRRC14, LRRC4, LRRC45, LRRC57, LRRC58, LRRC7, LRRFIP2, LRRIQ3, LRRK2, LRSAM1, LSG1, LSR, LSS, LTA, LTBP2, LTBP3, LTBP4, LTN1, LY6E, LY6G5B, LY6G5C, LYG1, LYPD3, MACF1, MAN1A1, MAN1B1, MAN2B1, MAN2C1, MANBAL, MAP1LC3A, MAP3K11, MAP3K2, MAP3K6, MAP3K7CL, MAP3K9, MAP4, MAPDA, MAPK3, MAPKAPK3, MAPKBP1, MARCO, MARK3, MASTL, MAT2A, MAU2, MBLAC1, MC1R, MCC, MCCC2, MCEE, MCL1, MCM3AP, MCM7, MCM9, MCTP1, MDGA1, MEAF6, MED19, MED22, MED31, MED6, MEF2C, MEGF9, MEPCE, MERTK, METRN, METTL17, METTL21A, METTL26, METTL27, METTL8, MFAP1, MFN2, MGA, MGAM, MGP, MGRN1, MICA, MICAL1, MICALL1, MICB, MIER1, MIIP, MINDY2, MINK1, MIS12, MITD1, MKKS, MLH1, MLH3, MLLT11, MLST8, MLX, MMAB, MMP24, MMP25, MOK, MON1A, MORN3, MPI, MPND, MPO, MPP2, MPZL1, MRAS, MRE11, MRI1, MRM2, MROH6, MRPL10, MRPL14, MRPL18, MRPL35, MRPL52, MRPL55, MRPS34, MRPS6, MRPS7, MRPS9, MRS2, MSANTD3, MST1, MT1F, MT1X, MT2A, MTF2, MTG1, MTG2, MTHFD1, MTHFD2, MTHFR, MTMR10, MTMR3, MTOR, MTRF1L, MTSS1, MTX1, MUS81, MVK, MXRA7, MYCBPAP, MYH11, MYH7B, MYL6B, MYO1G, MYO5C, MYO7B, MYRF, MZF1, NAA35, NAA40, NAA60, NAAA, NAALADL1, NACC1, NAGA, NAGPA, NAP1L4, NAPSA, NAV1, NAXD, NAXE, NBEAL2, NBL1, NCAM1, NCF2, NCKIPSD, NCOA1, NCOA4, NCR3, NDE1, NDRG3, NDST1, NDUFA12, NDUFA13, NDUFA2, NDUFA6, NDUFAF1, NDUFAF3, NDUFAF6, NDUFAF7, NDUFC1, NDUFC2, NDUFS8, NECAP2, NECTIN2, NEFH, NEIL2, NELFB, NEMP2, NF1, NFE2L1, NFYC, NIBAN2, NICN1, NIM1K, NIN, NINJ2, NIPSNAP1, NIPSNAP2, NIPSNAP3A, NKTR, NLN, NLRC3, NLRP1, NMD3, NME1, NME3, NME4, NME6, NMRAL1, NNT, NOP10, NOP14, NOSIP, NPAS2, NPDC1, NPEPPS, NPLOC4, NR2C1, NRBP1, NSMF, NT5C2, NT5C3B, NT5E, NT5M, NUAK2, NUCB1, NUCB2, NUDCD3, NUDT2, NUDT3, NUDT6, NUDT9, NUMB, NUP54, NUP62, NUP88, OAS1, OAS2, OAS3, OASL, OBSCN, OCEL1, OCM, ODAD4, OGFOD3, OLFM1, OLFM4, OR2W3, OR7D2, ORAI1, ORMDL3, OSCP1, OSTM1, OVGP1, OXLD1, P2RX1, P2RX4, P4HA2, P4HTM, PACS1, PAFAH2, PAM16, PAN2, PAQR4, PAQR6, PARD6G, PARP1, PARP14, PARP16, PARS2, PBXIP1, PCBP3, PCDH12, PCDH8, PCED1B, PCNT, PCNX1, PCNX3, PCYOX1L, PDE6H, PDIA3, PDK4, PDLIM7, PDSS1, PDZD8, PEAK1, PEG10, PELI2, PELI3, PELO, PEMT, PEX14, PEX6, PF4V1, PFDN1, PFKFB4, PFKM, PFN1, PGAM5, PGAP6, PGLYRP1, PGM2, PGM5, PGP, PHC2, PHETA2, PHF19, PHF2, PHF20, PHF20L1, PHLDA2, PHLDB3, PHOSPHO2, PHPT1, PHTF1, PI16, PI3, PICK1, PIGQ, PIGV, PIGZ, PIK3C2A, PIK3C2B, PILRB, PKD2L1, PKD2L2, PKN3, PLA2G4B, PLAAT2, PLAAT3, PLB1, PLD2, PLD6, PLEKHO2, PLIN3, PLOD1, PLSCR3, PLTP, PLXDC1, PM20D1, PML, PMP22, PNKD, PNKP, PNMA8A, PNMA8B, PNPLA7, POC1B, POGLUT1, POGZ, POLA2, POLD3, POLDIP2, POLI, POLM, POLN, POLR1A, POLR2C, POLR3E, POLR3K, POMC, POMT1, POMZP3, PON2, POR, POU5F1, PPIE, PPIL1, PPIL3, PPL, PPM1G, PPM1K, PPM1L, PPM1N, PPP1CC, PPP1R16A, PPP1R9A, PPP2R1B, PPP2R2B, PPP3CA, PPP4C, PPP4R3B, PPP5C, PPTC7, PRCP, PRDX2, PRDX5, PRELID1, PREPL, PRG4, PRIM1, PRKAB2, PRMT2, PRMT5, PROB1, PROC, PROCA1, PROCR, PRPSAP1, PRR11, PRR4, PRUNE1, PRXL2A, PSD4, PSEN1, PSEN2, PSMA4, PSMB11, PSMC3IP, PSMC5, PSMD4, PSMD5, PSMD9, PSTPIP1, PTGDR, PTGDS, PTGFR, PTGIR, PTGS2, PTK2, PTK2B, PTPN12, PTPN22, PTPN23, PTPN7, PUS10, PVALB, PVRIG, PXYLP1, QPCT, QRICH1, QRICH2, QSOX1, QTGAL, RAB11FIP4, RAB11FIP5, RAB14, RAB23, RAB25, RAB29, RAB2A, RAB33B, RAB34, RAB3GAP2, RAB40C, RAB8A, RABEP1, RAD50, RAD51C, RAD54B, RAD9B, RAI14, RANBP2, RAP1GAP2, RAPGEF1, RASD1, RASSF6, RASSF7, RBAK, RBFA, RBL1, RBM23, RBM25, RBM39, RBM6, RBMS2, RBP7, RCHY1, RCN2, RCN3, RCSD1, RDH5, REEP1, REM2, REPS1, RESF1, RETREG1, RETSAT, REV1, REX1BD, RFC4, RFX5, RFXANK, RGMB, RGP1, RGS12, RGS14, RGS17, RHBDD2, RHOBTB1, RIMS3, RIN1, RIPOR2, RIT1, RMDN3, RMI2, RNASE2, RNASE3, RNASEH2A, RNASEH2C, RNF103, RNF115, RNF123, RNF144B, RNF157, RNF167, RNF19A, RNF34, RNF4, RNF44, RNF5, RNPEP, RNPS1, ROGDI, RPAIN, RPAP1, RPF2, RPH3A, RPL13, RPL14, RPL27A, RPL8, RPP25L, RPS10, RPS26, RPS5, RPS6KA1, RPS6KB1, RPS6KB2, RPS6KL1, RPTOR, RRN3, RRP12, RRP8, RSAD1, RSBN1L, RTF1, RTN1, RTN4, RUBCNL, RUFY1, RWDD2B, S100B, SANBR, SAPCD2, SARM1, SAT2, SAV1, SAXO2, SCAMP1, SCAMP2, SCAND1, SCAP, SCAPER, SCARA5, SCFD1, SCGB3A2, SCIMP, SCRN2, SDK1, SEC14L3, SEC14L5, SEC16A, SEC22A, SEC22C, SEC23B, SELENBP1, SELENOI, SELPLG, SEMA4A, SEMG1, SENP6, SEPHS2, SERF2, SERINC2, SERPING1, SESN1, SETD2, SETDB1, SF3A1, SF3A3, SF3B2, SF3B3, SFXN2, SFXN5, SGCE, SGIP1, SGMS1, SGSM3, SH2D3C, SH3BGRL3, SH3PXD2A, SHC1, SHISA5, SHKBP1, SHMT1, SHTN1, SIDT1, SIDT2, SIGLEC11, SIGLEC12, SIGLEC16, SIK2, SIL1, SIPA1, SIRT1, SIRT5, SIX5, SKA2, SKAP1, SKIC2, SKIC3, SKIC8, SLBP, SLC15A2, SLC15A3, SLC16A3, SLC16A5, SLC17A3, SLC20A2, SLC22A16, SLC22A31, SLC22A4, SLC22A5, SLC24A4, SLC25A16, SLC25A45, SLC26A6, SLC2A8, SLC35A4, SLC35A5, SLC35D1, SLC36A1, SLC37A2, SLC38A1, SLC39A1, SLC44A2, SLC47A1, SLC49A4, SLC4A1AP, SLC5A11, SLC5A3, SLC5A6, SLC60A2, SLC67A1, SLC67A2, SLC6A16, SLC6A6, SLC75A1, SLC7A7, SLC9A1, SLFN13, SLK, SMARCA4, SMARCC2, SMARCD1, SMARCD2, SMARCD3, SMARCE1, SMC4, SMC6, SMDT1, SMG5, SMG7, SMG8, SMIM19, SMO, SMPD2, SMTNL1, SNAP29, SNAP47, SNIP1, SNORC, SNRNP25, SNRNP40, SNRPC, SNRPD2, SNRPE, SNU13, SNUPN, SNURF, SNX11, SNX15, SNX17, SNX32, SOAT1, SOD2, SOX8, SP110, SP140L, SPAG1, SPAG7, SPATA20, SPATA24, SPATA2L, SPATA32, SPDYC, SPG7, SPINK8, SPINT1, SPIRE2, SPNS1, SPON2, SPP1, SPRYD4, SPTBN1, SPTBN5, SRA1, SRGN, SS18L1, SSC4D, SSH1, SSH2, SSH3, ST6GAL1, ST6GALNAC1, ST6GALNAC6, ST7L, STAG3, STAMBP, STAT2, STAT3, STBD1, STING1, STMN1, STMN3, STN1, STOX1, STRADA, STX17, STXBP1, STYXL1, SUGP2, SUGT1, SUMF2, SUN2, SUOX, SUPT4H1, SUPV3L1, SURF1, SURF6, SUSD4, SUSD6, SYNGR1, SYNGR3, SYPL1, SYS1, SYT1, SYT11, SZRD1, TACC3, TACSTD2, TADA2B, TAF11, TAFA1, TAGLN, TALDO1, TANC2, TAS2R14, TAS2R20, TBC1D10B, TBC1D14, TBC1D17, TBC1D2B, TBCD, TBKBP1, TBX6, TCF19, TCIRG1, TCP1, TCTA, TDRD9, TDRKH, TEAD2, TEFM, TELO2, TEX14, TFCP2, TG, TGFB3, THBS3, THEM4, THOC5, THUMPD2, TIGD3, TIGD5, TIGD7, TIMM10, TIMM29, TJP2, TK2, TLR5, TM6SF1, TMA7, TMCO6, TMED5, TMED9, TMEM107, TMEM109, TMEM116, TMEM127, TMEM140, TMEM176A, TMEM176B, TMEM184B, TMEM204, TMEM205, TMEM223, TMEM230, TMEM252, TMEM258, TMEM266, TMEM42, TMEM44, TMEM50B, TMEM60, TMEM63B, TMEM79, TMEM80, TMEM9, TMEM91, TMEM97, TMOD2, TMX1, TMX2, TNF, TNFRSF13C, TNFSF12, TNIP2, TNKS2, TNNC2, TNXB, TOB1, TONSL, TOP3A, TOR3A, TP53I3, TP53INP1, TPD52, TPGS2, TPM1, TPM2, TPP1, TPR, TPRKB, TPSAB1, TPSB2, TPST1, TRABD2A, TRADD, TRAF1, TRAF2, TRAF3IP2, TRANK1, TRAP1, TRAPPC14, TRAPPC2L, TRERF1, TREX1, TRIM16, TRIM35, TRIM37, TRIM38, TRIM4, TRIM47, TRIM58, TRIM59, TRIM66, TRIM69, TRIM73, TRIM8, TRNP1, TRPC4AP, TRRAP, TSC22D4, TSGA10, TSKS, TSNARE1, TSPAN10, TSPAN16, TSPAN17, TSPAN3, TSPAN33, TSPAN4, TSPO, TSPOAP1, TST, TTC12, TTC16, TTC21A, TTC24, TTC28, TTC4, TTC9, TTC9C, TTLL12, TTLL5, TUBA1C, TUBD1, TUBE1, TXNRD1, TYW1, TYW3, U2AF1L4, UAP1L1, UBA7, UBE2L3, UBE2L6, UBE2O, UBE2Q2, UBE3B, UBE4B, UBQLN4, UBR1, UBR3, UBXN2A, UBXN6, UFSP1, ULK3, ULK4, UNC50, UNG, UQCC1, USO1, USP3, USP39, USP4, USP40, UTP14C, UVSSA, VAMP5, VAMP8, VARS2, VASH1, VCPKMT, VIPR1, VIRMA, VKORC1L1, VMA12, VMP1, VOPP1, VPS26A, VPS28, VPS36, VPS37C, VRK3, VWA5A, VXN, WASF1, WBP2NL, WDCP, WDFY2, WDR24, WDR41, WDR45B, WDR48, WDR55, WDR5B, WDR6, WDR83OS, WDR97, WFDC3, WFIKKN1, WHAMM, WIPI2, WWC1, XBP1, XCR1, XRCC1, XRRA1, YBEY, YBX3, YJU2B, YPEL2, YPEL3, YPEL4, YTHDC2, YWHAG, YY1AP1, ZBTB25, ZBTB47, ZC3H15, ZC3H3, ZCCHC17, ZCCHC8, ZCWPW1, ZDHHC18, ZDHHC5, ZFAND3, ZFP14, ZFP30, ZFP82, ZFYVE1, ZFYVE19, ZG16B, ZIK1, ZKSCAN1, ZKSCAN7, ZMAT2, ZMAT3, ZNF100, ZNF117, ZNF132, ZNF175, ZNF181, ZNF197, ZNF20, ZNF211, ZNF215, ZNF223, ZNF224, ZNF230, ZNF232, ZNF234, ZNF24, ZNF254, ZNF256, ZNF257, ZNF260, ZNF266, ZNF268, ZNF276, ZNF282, ZNF284, ZNF286A, ZNF30, ZNF304, ZNF317, ZNF319, ZNF320, ZNF322, ZNF324, ZNF329, ZNF354C, ZNF362, ZNF385C, ZNF396, ZNF418, ZNF420, ZNF480, ZNF486, ZNF493, ZNF500, ZNF501, ZNF502, ZNF513, ZNF514, ZNF529, ZNF540, ZNF543, ZNF544, ZNF548, ZNF550, ZNF552, ZNF559, ZNF561, ZNF565, ZNF566, ZNF568, ZNF571, ZNF573, ZNF575, ZNF577, ZNF584, ZNF585B, ZNF586, ZNF587B, ZNF589, ZNF605, ZNF613, ZNF619, ZNF622, ZNF624, ZNF638, ZNF641, ZNF66, ZNF660, ZNF669, ZNF671, ZNF677, ZNF683, ZNF701, ZNF708, ZNF713, ZNF772, ZNF776, ZNF786, ZNF791, ZNF792, ZNF793, ZNF814, ZNF83, ZNF84, ZNF85, ZNF875, ZNF879, ZP3, ZSCAN18, ZSCAN21, ZSWIM4, ZSWIM7, ZZEF1
